Paper: PMC7076158 (part 3 of 7)
Gene lists read by software from the paper's tables and supplementary files (Rummagene). Names were converted to human gene symbols, whatever the organism studied; row order is not kept.

Column: Table_1.XLS-T04_CIRI_Predict-Symbol
Caption: generated for each sample with different regions of the genome (Figure 1A). The CIRI (**Supplementary Table S1**)  Click here for additional data file
Genes (2211): AAGAB, AARS1, AATF, ABCA13, ABCA3, ABCA5, ABCB10, ABCB6, ABCB7, ABCC1, ABCC4, ABCC5, ABCG2, ABHD2, ABI1, ABR, ACACB, ACAP1, ACAP2, ACER2, ACER3, ACOT8, ACSF3, ACSL6, ACSS1, ACTR10, ACVR2A, ACYP2, ADAMTSL5, ADARB1, ADAT1, ADCY9, ADD1, ADGRE2, ADGRE5, ADIPOR2, ADNP, ADPGK, ADSL, AEBP2, AFF1, AFF4, AFG1L, AFTPH, AGAP1, AGFG1, AGGF1, AGK, AGO2, AGO4, AGPAT3, AGPAT4, AGPAT5, AGTPBP1, AIFM2, AIMP2, AK2, AKAP10, AKAP7, AKAP8L, AKR1A1, AKR1E2, ALG6, ALG8, ALG9, ALKBH5, ALS2, AMBRA1, AMD1, AMFR, AMPD3, AMY2B, ANK1, ANKAR, ANKFY1, ANKH, ANKHD1, ANKIB1, ANKLE2, ANKMY1, ANKRA2, ANKRD11, ANKRD17, ANKRD27, ANKRD42, ANLN, ANO10, ANP32E, AP1B1, AP1G1, AP2A2, AP2B1, AP3B1, AP3D1, AP4M1, APAF1, APBA2, APBB1IP, APLF, APPL1, AQR, ARAP2, ARCN1, AREL1, ARFGAP3, ARFGEF2, ARHGAP11B, ARHGAP12, ARHGAP18, ARHGAP19, ARHGAP26, ARHGAP6, ARHGEF12, ARHGEF3, ARID1A, ARID1B, ARID2, ARID4A, ARIH1, ARL8B, ARMC8, ARMH3, ARNT, ARPC1A, ARRDC5, ART4, ASAP1, ASB1, ASCC2, ASH1L, ASH2L, ASXL1, ASXL2, ATAD2, ATAD2B, ATAT1, ATE1, ATF1, ATF2, ATF6, ATF6B, ATF7IP, ATF7IP2, ATG10, ATG13, ATG14, ATG4B, ATG4C, ATG7, ATM, ATP10A, ATP11B, ATP13A3, ATP1B3, ATP23, ATP2B1, ATP2B4, ATP2C1, ATP5F1C, ATP6V0A1, ATP6V1E1, ATP7A, ATP8A1, ATP8B1, ATP8B4, ATP9B, ATR, ATRX, ATXN1, ATXN10, ATXN2, ATXN7, ATXN7L1, AURKA, AVL9, AXIN1, B3GLCT, B4GALT5, BABAM1, BACE2, BACH2, BANP, BARD1, BAZ2A, BAZ2B, BBS9, BCAS3, BCL11B, BCL2, BCL7B, BECN1, BFAR, BICRAL, BIN2, BIRC2, BIRC6, BMP2K, BMPR2, BPTF, BRAF, BRAP, BRCA1, BRCA2, BRD1, BRD2, BRD4, BRF1, BRIP1, BRIX1, BROX, BRPF3, BRWD1, BRWD3, BSCL2, BSDC1, BTAF1, BUB1, BUD13, BUD23, BZW2, C1orf50, C21orf58, C2CD3, C2CD5, C2orf42, C5orf15, C6orf136, C6orf89, CAB39, CACNA1C, CACNA1D, CACTIN, CALCOCO2, CAMKMT, CAMLG, CAMSAP1, CAMTA1, CANX, CAPN15, CAPRIN1, CAPRIN2, CAPZA1, CARF, CARHSP1, CARM1, CARNMT1, CARS2, CASP8AP2, CASTOR2, CAT, CATSPERG, CBFA2T2, CBL, CBLB, CBX7, CC2D1A, CCAR1, CCDC126, CCDC134, CCDC138, CCDC15, CCDC159, CCDC180, CCDC22, CCDC57, CCDC66, CCDC69, CCDC7, CCDC88C, CCDC9, CCDC91, CCNB1, CCNE2, CCNT2, CCNYL1, CCSER2, CCT2, CCT3, CCT4, CCZ1B, CD109, CD226, CD36, CD44, CD47, CD58, CD99, CDC14A, CDC20, CDC27, CDC42, CDC42BPA, CDC73, CDCA2, CDH1, CDH23, CDK13, CDK17, CDK19, CDK5RAP1, CDK5RAP2, CDK7, CDK8, CDKL1, CDYL, CDYL2, CEACAM1, CEACAM16, CEACAM8, CELF2, CELSR1, CEMIP2, CENPI, CENPL, CEP162, CEP192, CEP250, CEP295, CEP350, CEP43, CEP57L1, CEP63, CEP70, CEP85, CEP85L, CEP95, CEP97, CERS5, CERS6, CES2, CFAP53, CHCHD6, CHD1L, CHD2, CHD6, CHD7, CHD8, CHD9, CHEK2, CHFR, CHPT1, CHRNA2, CHST12, CHST15, CHSY1, CIRBP, CIZ1, CKAP5, CLASP1, CLASP2, CLEC16A, CLEC2D, CLIC2, CLIP2, CLK1, CLK3, CLN6, CLNS1A, CLPX, CLTC, CMC2, CMTM3, CMTM7, CNIH4, CNOT1, CNOT10, CNOT11, CNOT2, CNOT4, CNOT6, CNOT6L, CNOT8, CNOT9, CNST, CNTLN, CNTRL, CNTROB, COA1, COG1, COG2, COG3, COG6, COMMD9, COMT, COPA, COPG1, COPS3, COQ8B, CORO1C, COX10, COX5A, CPEB1, CPEB3, CPEB4, CPNE1, CPNE2, CPSF2, CPSF6, CPT1A, CR1, CR1L, CRAMP1, CRAT, CRBN, CREB1, CREB3L2, CREBBP, CRIM1, CRK, CRKL, CRPPA, CRTC3, CRY1, CRY2, CS, CSDE1, CSE1L, CSF2RA, CSGALNACT1, CSNK1G3, CSTF3, CTBP1, CTC1, CTCF, CTDP1, CTDSPL2, CTIF, CTNNA1, CTNNB1, CTPS2, CTSZ, CTTN, CUX1, CYB5R3, CYFIP1, CYFIP2, CYSTM1, CYTH3, DAGLB, DAP3, DAZAP1, DCAF10, DCAF11, DCAF15, DCAF16, DCAF17, DCAF6, DCAF7, DCLRE1B, DCP1A, DCP2, DCTN6, DCUN1D1, DDB1, DDB2, DDI2, DDTL, DDX27, DDX3Y, DDX49, DDX52, DDX6, DDX60, DEF6, DEF8, DEGS1, DENND1A, DENND1B, DENND3, DENND4A, DENND4C, DENND6A, DEPDC1, DEPDC1B, DEPDC5, DERL1, DERL2, DGCR8, DGKD, DGKE, DHDDS, DHRS3, DHRSX, DHTKD1, DHX29, DHX33, DHX34, DHX37, DHX8, DIAPH1, DIAPH3, DICER1, DIP2A, DIPK2A, DLG1, DMTN, DMXL1, DNA2, DNAAF5, DNAI4, DNAJA4, DNAJB12, DNAJC16, DNAJC5, DNAJC6, DNASE2, DNM1L, DNM2, DNMT1, DOCK11, DOCK8, DOP1B, DOT1L, DPF3, DPP8, DPY19L1, DRAM1, DROSHA, DSTYK, DTL, DTNB, DYM, DYNC1H1, DYRK1A, DYRK1B, DYSF, E2F1, E2F4, ECD, ECE1, ECPAS, ECSIT, ECT2, EDRF1, EEF2K, EFCAB13, EFHC1, EFR3A, EHD1, EHMT1, EIF1B, EIF2A, EIF2AK1, EIF2AK2, EIF2B1, EIF2D, EIF3A, EIF3D, EIF3H, EIF4E3, EIF4ENIF1, EIF4G3, ELF1, ELF2, ELK4, ELL2, ELMO1, ELMOD3, ELP3, EMB, EMC3, EMILIN2, EMSY, ENGASE, ENSA, ENTPD5, EP300, EPB41, EPB41L4A, EPC1, EPCAM, EPDR1, EPHB4, EPN2, EPS15, EPS15L1, EPSTI1, ERBB2, ERBIN, ERC1, ERCC2, ERCC6, ERCC6L2, ERI3, ERICH1, ERMAP, ERMARD, ERMP1, ERN1, ERP44, ESPL1, ESYT2, ETFA, ETV6, EVC2, EXOC2, EXOC6, EXOC6B, EXOSC1, EXOSC10, EXT2, EXTL3, EYA3, EZH1, EZH2, FADS1, FADS2, FAF1, FAF2, FAM114A2, FAM117A, FAM117B, FAM120A, FAM120B, FAM13A, FAM13B, FAM168A, FAM168B, FAM193A, FAM193B, FAM20B, FAM228B, FAM3A, FAM53A, FAM53B, FANCA, FANCI, FANCL, FAR2, FARP2, FARS2, FARSA, FASTKD1, FAT1, FBF1, FBRS, FBRSL1, FBXL13, FBXL17, FBXL3, FBXL4, FBXO11, FBXO30, FBXO42, FBXO7, FBXO9, FBXW4, FBXW7, FBXW8, FCGBP, FCHO1, FCHO2, FCSK, FDFT1, FECH, FEM1C, FGD3, FGD4, FGF11, FGGY, FHDC1, FHIP2A, FHIT, FIP1L1, FKBP15, FKBP1B, FKBP5, FKBP8, FLACC1, FLCN, FLI1, FLT3LG, FLVCR1, FMN1, FMO4, FMR1, FN3K, FNBP4, FNDC3A, FNDC3B, FNIP1, FNTA, FOCAD, FOXJ2, FOXJ3, FOXK2, FOXM1, FOXN2, FOXN3, FOXO1, FOXO3, FOXP1, FRMD4A, FRMD8, FRY, FRYL, FTO, FUT8, FXR1, FYB1, G2E3, GAB1, GAB3, GABBR1, GABPB1, GABPB2, GAK, GALK2, GALNT10, GANAB, GAPVD1, GARRE1, GAS2L3, GATAD2B, GBA1, GBF1, GBP3, GCAT, GCLC, GCLM, GCN1, GDI2, GEMIN4, GFPT1, GGCX, GIGYF2, GIN1, GINM1, GIT2, GLCCI1, GLE1, GLG1, GLS, GLUL, GLYR1, GMIP, GNAQ, GNB1, GNG7, GOLGA1, GOLGA3, GOLGA4, GOLM1, GON4L, GOSR1, GPAT4, GPATCH1, GPATCH2L, GPBP1, GPBP1L1, GPCPD1, GPHN, GPLD1, GPR107, GRAMD4, GRAP2, GRHPR, GSE1, GSK3B, GSPT1, GSR, GTF2E1, GTF3C2, GTF3C5, GTPBP10, GTSE1, GUSB, GXYLT1, GYPB, HABP4, HADHB, HAGH, HAT1, HAUS1, HAUS4, HAUS6, HDAC4, HDAC9, HEATR5A, HEATR5B, HECTD2, HECTD4, HELZ, HEPACAM2, HERC1, HERC2, HERC4, HERPUD1, HERPUD2, HEXB, HGSNAT, HIBADH, HINFP, HIP1, HIPK1, HIPK2, HIPK3, HIRA, HK1, HLCS, HM13, HMBOX1, HMGCL, HNRNPC, HNRNPD, HNRNPL, HNRNPLL, HNRNPUL2, HP1BP3, HPRT1, HPS1, HPS4, HPS5, HROB, HSF5, HSH2D, HTATIP2, HTT, HUWE1, HYCC1, HYCC2, ICE2, IDE, IDH2, IFFO1, IFNAR1, IFNGR2, IFT122, IFT46, IFT52, IGF1R, IGF2BP2, IGF2R, IKBKB, IKZF1, IL10RB, IL12RB1, IL15RA, IL21R, IL27RA, IL40, IL4R, ILF2, ILKAP, ILRUN, IMMP1L, INCENP, INO80, INO80C, INO80D, INPP5B, INPP5K, INSR, INTS2, INTS6L, INTS7, INTS8, INTS9, INTU, IPO7, IQGAP2, IQSEC1, IST1, ITCH, ITFG2, ITGAL, ITGAM, ITGAX, ITGB3BP, ITPA, JADE2, JAK2, JAZF1, KANK2, KANSL1, KANSL2, KANSL3, KAT2B, KAT6B, KATNAL1, KCMF1, KCNC4, KCNJ13, KCNQ1, KCTD13, KDELR2, KDM1A, KDM1B, KDM3B, KDM4B, KDM5D, KDM6A, KDM7A, KDM8, KEAP1, KEL, KHDC4, KIAA0232, KIAA0319L, KIAA1191, KIDINS220, KIF18A, KIF23, KIF24, KIFC1, KLF13, KLHDC1, KLHDC10, KLHDC2, KLHDC4, KLHL2, KLHL21, KLHL5, KLHL8, KMT2A, KMT2C, KMT2E, KMT5A, KMT5B, KNL1, KNTC1, KPNA3, KRABD5, KREMEN1, KRIT1, LARP1, LARP1B, LARP4, LARP4B, LARP7, LARS2, LATS1, LBR, LCAT, LCK, LCLAT1, LCMT1, LCOR, LCP2, LDLR, LDLRAD3, LEPROTL1, LETMD1, LHFPL2, LHPP, LIG1, LIG3, LIN54, LIN9, LIX1, LMBR1, LMBR1L, LMF1, LMO2, LMTK2, LNPK, LNX2, LONP1, LONP2, LPAR1, LPAR3, LPCAT3, LPIN2, LPP, LRBA, LRCH3, LRIG1, LRP5, LRR1, LRRC37B, LRRC43, LRRC58, LRRFIP2, LRWD1, LSM14A, LTBP1, LY9, LYST, LZIC, MACO1, MAD1L1, MAGED1, MAN1A1, MAN1A2, MAN2A1, MAN2B2, MANBA, MAP3K1, MAP3K4, MAP3K5, MAP4, MAP4K2, MAP4K3, MAP4K5, MAPK1, MAPK8, MAPK9, MARF1, MARK3, MARK4, MAST2, MAST3, MASTL, MAZ, MBD5, MBNL1, MBOAT1, MBOAT2, MBP, MCCC2, MCFD2, MCM10, MCM4, MCM8, MCTP1, MCTP2, MCU, MCUB, MDN1, ME1, MED1, MED12L, MED13, MED13L, MED14, MED15, MED23, MED24, MED27, MED29, MEF2A, MEGF8, MELK, MEMO1, METTL15, METTL25, METTL3, MFN1, MFN2, MFSD11, MFSD12, MFSD2B, MFSD8, MGA, MGAM, MGAT5, MGRN1, MGST2, MIB1, MICAL3, MID2, MIER2, MINDY3, MINPP1, MIS18BP1, MKLN1, MLLT1, MLLT10, MLLT3, MLX, MLYCD, MMD, MMS19, MMS22L, MNT, MOB1A, MOB1B, MON2, MORC3, MPHOSPH9, MPND, MROH1, MRPL2, MRPL47, MRTFA, MSANTD3, MSH3, MTBP, MTCL2, MTMR14, MTMR3, MTMR9, MTO1, MTOR, MTPAP, MTR, MTRF1, MVB12B, MVP, MYBL1, MYBL2, MYH10, MYH11, MYH9, MYO19, MYO1D, MYO1F, MYO9B, N4BP2L2, NAA20, NAB1, NACC2, NAGLU, NAGPA, NAP1L4, NARF, NBAS, NBR1, NCAM1, NCAPD2, NCAPG, NCAPG2, NCAPH, NCBP1, NCBP3, NCOA1, NCOA2, NCOA4, NCOR1, NCOR2, NCR1, NDC1, NDC80, NDST1, NDUFA10, NDUFS1, NDUFS4, NECTIN1, NEIL3, NEK1, NEK4, NEK6, NEK7, NEK9, NF1, NFAM1, NFAT5, NFATC1, NFATC2, NFATC2IP, NFATC3, NFE2L2, NFIA, NFIC, NFIX, NFKB1, NFX1, NHLRC2, NIPAL3, NIPBL, NLK, NLRP12, NMNAT1, NMRAL1, NNT, NOL10, NOL12, NOLC1, NOP14, NPAT, NPHP4, NPL, NPLOC4, NPRL3, NR2C2, NR3C1, NRDC, NRF1, NRIP1, NRIP3, NRXN3, NSD1, NSD2, NSD3, NSFL1C, NSMAF, NSUN4, NSUN6, NT5M, NUDC, NUDT1, NUDT2, NUP133, NUP153, NUP188, NUP205, NUP214, NUP35, NUP43, NUP50, NUP54, NUP58, NUP62CL, NUP98, NUSAP1, NXF1, NXPE3, OAT, OGDH, OGG1, OMA1, OPHN1, OPTN, ORC4, ORC5, OSBPL2, OSBPL9, OXNAD1, OXR1, P2RX1, P2RX4, PABPC1, PACRGL, PADI4, PAFAH1B2, PAFAH2, PAG1, PAIP2, PAK1, PAN3, PANK2, PANK3, PAPOLA, PAPOLG, PAPSS1, PARL, PARN, PARP12, PARP4, PARP8, PASK, PATL1, PAX5, PAXBP1, PAXIP1, PBRM1, PBX3, PCBP2, PCCB, PCED1B, PCGF3, PCM1, PCMT1, PCMTD1, PCNT, PCNX1, PCNX2, PDCD10, PDCD11, PDCD6IP, PDE3B, PDE8A, PDHX, PDK1, PDLIM5, PDPK1, PDPR, PDS5A, PDS5B, PDSS1, PDXK, PEAK1, PEAK3, PEX16, PFKFB4, PGAM5, PGAP3, PGD, PGM2L1, PGPEP1, PGS1, PHACTR2, PHACTR4, PHC3, PHF20, PHF7, PHIP, PHKB, PHLDB3, PHLPP2, PHYKPL, PI4KA, PI4KB, PIAS1, PIAS2, PICALM, PIGB, PIGH, PIGN, PIGQ, PIGU, PIK3AP1, PIK3C2A, PIK3C2B, PIK3C3, PIK3CA, PIK3R1, PIK3R2, PILRB, PIP4K2A, PIP4K2B, PIP4P2, PIP5K1A, PIP5K1C, PITPNB, PITRM1, PKN1, PKN2, PKP4, PLAUR, PLCB1, PLEKHM1, PLEKHM2, PLEKHM3, PLPBP, PLS1, PLSCR4, PLXNC1, PMPCB, PMS1, PNISR, PNN, PNPLA6, POC1B, POLA2, POLB, POLD1, POLDIP2, POLE2, POLI, POLL, POLQ, POLR2A, POLR3C, POLR3GL, POPDC2, POU2F1, PPA2, PPARA, PPFIA1, PPHLN1, PPIF, PPM1A, PPM1B, PPM1D, PPP1CB, PPP1R10, PPP1R12B, PPP1R12C, PPP1R16B, PPP1R21, PPP1R7, PPP2CB, PPP2R1B, PPP2R2D, PPP2R3B, PPP2R3C, PPP2R5C, PPP3CC, PPP4R1, PPP4R3A, PPP6R1, PPP6R2, PPP6R3, PPWD1, PRDM15, PRDM2, PRDM4, PRELID2, PRIM1, PRKAB1, PRKACB, PRKAG1, PRKCB, PRKD3, PRKDC, PRMT2, PRMT5, PRPF39, PRPSAP2, PRR14L, PRR5L, PRRC2B, PRRC2C, PRUNE1, PSEN1, PSEN2, PSMA7, PSMD1, PSMD4, PSMD9, PSME3IP1, PSME4, PSPC1, PSTPIP2, PTBP1, PTBP3, PTCD3, PTP4A2, PTPN12, PTPN22, PTPN4, PTPN7, PTPN9, PTPRA, PTPRF, PTPRJ, PTPRT, PTTG1IP, PUM1, PXYLP1, PYGM, QRICH1, QRICH2, QSOX2, QTMAN, R3HCC1L, R3HDM1, R3HDM2, RAB11FIP1, RAB11FIP2, RAB11FIP3, RAB11FIP5, RAB21, RAB27A, RAB31, RAB3D, RAB3IL1, RAB3IP, RAB6A, RAB7A, RABEPK, RABGAP1, RABGAP1L, RABGEF1, RABGGTA, RACGAP1, RAD18, RAD23B, RAD51C, RAD54L2, RALBP1, RALGAPB, RALGPS1, RALY, RANBP10, RANBP17, RANBP9, RANGAP1, RAPGEF2, RARS1, RASA1, RASA2, RASA3, RASAL3, RASGRF2, RASGRP1, RASGRP3, RASSF3, RB1CC1, RBBP6, RBBP7, RBBP8, RBL1, RBL2, RBM23, RBM25, RBM33, RBM39, RBM41, RBM47, RBM5, RBM6, RBMS1, RC3H1, RC3H2, RCL1, RDH11, RDH13, RELB, RELCH, RELL1, REPS1, REPS2, RERE, REV1, REV3L, REXO4, RFC1, RFC2, RFC5, RFWD3, RFX1, RFX2, RFX3, RGS10, RGS6, RHAG, RHBDD1, RHBDF2, RHCE, RHD, RHEB, RHOBTB3, RHOF, RHOT1, RIF1, RILPL1, RIMS3, RIN3, RIPK1, RLF, RMC1, RMDN2, RMND5A, RNASEH2B, RNF10, RNF11, RNF114, RNF121, RNF126, RNF13, RNF144A, RNF145, RNF19A, RNF19B, RNF213, RNF216, RNF24, RNF34, RNF38, RNF40, RNPEP, RNPS1, RO60, RPA1, RPAP2, RPL14, RPRD1B, RPS5, RPS6KB1, RPS6KC1, RPSA2, RPTOR, RPUSD3, RREB1, RRM1, RRN3, RRP12, RSBN1L, RSF1, RSL1D1, RSRC1, RSU1, RTN1, RTN4, RTTN, RUFY1, RUFY2, RUNX1, RUNX2, RUSC2, RYK, SAFB, SAFB2, SAMD3, SAMHD1, SANBR, SAP130, SATB1, SAV1, SAXO6, SBDS, SBNO1, SCAF4, SCAF8, SCAP, SCARF1, SCFD1, SCLT1, SCMH1, SCML4, SCNM1, SCYL2, SDCCAG8, SDF4, SDHAF2, SEC11A, SEC22A, SEC22C, SEC23B, SEC23IP, SEC24A, SEC24B, SEC31A, SEC63, SECISBP2L, SEL1L3, SELENOI, SELENOO, SEMA4B, SENP1, SENP2, SENP6, SENP7, SEPSECS, SERGEF, SERINC3, SERINC5, SERPINB1, SETBP1, SETD2, SETD3, SETDB2, SF3B3, SFI1, SFMBT1, SFMBT2, SFT2D2, SFXN5, SGMS1, SGTB, SH2B3, SH3BP1, SH3KBP1, SHKBP1, SHPRH, SIAE, SIDT1, SIK3, SIL1, SIN3A, SIPA1L1, SIPA1L2, SIPA1L3, SIRAL2, SIRPB1, SIRT1, SIRT5, SKA3, SKAP1, SKP1, SLAIN1, SLAIN2, SLAMF1, SLC10A7, SLC11A1, SLC11A2, SLC12A2, SLC12A6, SLC12A7, SLC12A9, SLC14A1, SLC15A4, SLC19A1, SLC19A2, SLC20A2, SLC22A16, SLC22A23, SLC22A4, SLC24A4, SLC25A13, SLC25A16, SLC25A21, SLC25A26, SLC25A36, SLC25A43, SLC26A11, SLC26A8, SLC27A4, SLC2A1, SLC2A13, SLC2A14, SLC2A5, SLC30A5, SLC30A6, SLC30A7, SLC30A9, SLC33A1, SLC35A5, SLC35D2, SLC35E2B, SLC36A1, SLC37A3, SLC38A1, SLC38A10, SLC38A5, SLC38A6, SLC38A7, SLC38A9, SLC39A8, SLC3A2, SLC43A1, SLC43A3, SLC44A2, SLC44A4, SLC45A4, SLC60A2, SLC66A2, SLC67A2, SLC6A9, SLC71A1, SLC7A1, SLC7A6, SLC8A1, SLC8B1, SLC9A1, SLC9A7, SLC9A8, SLC9A9, SLC9B2, SLC9D1, SLCO3A1, SLCO5A1, SLF2, SLFN12L, SLMAP, SLTM, SMAD2, SMAD3, SMAD4, SMARCA2, SMARCA4, SMARCA5, SMARCC1, SMARCC2, SMC1A, SMCHD1, SMG1, SMPD4, SNRK, SNRNP48, SNTB2, SNX11, SNX13, SNX14, SNX20, SNX27, SNX29, SNX5, SOAT1, SON, SORBS1, SORT1, SOS2, SOX13, SOX6, SP1, SP100, SP3, SPAST, SPATA13, SPATA7, SPECC1, SPEN, SPG11, SPG21, SPG7, SPI1, SPIDR, SPPL3, SPRING1, SPTA1, SRBD1, SRCAP, SREBF2, SRPK2, SRSF11, SRSF4, SS18, SS18L1, SSH2, ST3GAL3, ST3GAL4, ST3GAL6, ST6GAL1, ST6GAL2, ST7L, ST8SIA6, STAG1, STAG2, STAM, STAT2, STAU1, STAU2, STIL, STK11, STK17B, STK24, STK3, STK35, STK38, STK4, STRN3, STT3A, STT3B, STX12, STX16, STX2, STX5, STX6, STXBP5, SUCLG2, SUCO, SUGP1, SUMF1, SUPT20H, SUPV3L1, SUSD1, SUSD3, SUZ12, SWT1, SYMPK, SYNRG, SYPL1, SYTL3, TAB2, TAB3, TACC1, TACC3, TAF12, TAF15, TAF2, TAF4, TAF6, TAF6L, TANK, TAOK1, TAPT1, TARBP1, TASOR, TASOR2, TBC1D1, TBC1D12, TBC1D13, TBC1D14, TBC1D19, TBC1D22A, TBC1D22B, TBC1D23, TBC1D31, TBC1D32, TBC1D5, TBCCD1, TBCD, TBCEL, TBCK, TBL1XR1, TBPL1, TBX21, TC2N, TCERG1L, TCF12, TCF25, TCF3, TCHP, TCP11L2, TDP1, TDRD3, TECR, TENT2, TENT4A, TEP1, TEPSIN, TERF2, TESC, TET2, TEX2, TEX261, TEX264, TFDP1, TFDP2, TFE3, TFG, TFPI, TFR2, TFRC, TGFB1, THADA, THAP4, THEMIS2, TIAL1, TIMM23B, TIMMDC1, TIPARP, TLE4, TLN2, TM7SF3, TM9SF3, TM9SF4, TMBIM4, TMC6, TMCC1, TMCC2, TMCO1, TMCO4, TMED2, TMEM106A, TMEM106B, TMEM109, TMEM116, TMEM131, TMEM131L, TMEM135, TMEM138, TMEM164, TMEM165, TMEM181, TMEM184B, TMEM184C, TMEM209, TMEM230, TMEM245, TMEM248, TMEM38A, TMEM39B, TMEM41B, TMEM50A, TMEM59, TMEM63A, TMEM71, TMLHE, TMTC2, TMTC3, TMX4, TNFRSF21, TNK2, TNKS, TNPO1, TNPO2, TNPO3, TNRC18, TNRC6A, TNRC6B, TNRC6C, TNS3, TOGARAM1, TOLLIP, TOM1L2, TOP1, TOP2A, TOP3A, TOP6BL, TOR3A, TP53BP2, TPM4, TPRA1, TPX2, TRABD2A, TRAF5, TRAM1, TRAPPC10, TRAPPC8, TRAPPC9, TRDMT1, TRIM11, TRIM33, TRIM38, TRIP12, TRMT2B, TROAP, TRPM7, TRRAP, TSC22D3, TSEN2, TSLIG2, TSLIG3C, TSN, TSPAN14, TSPAN15, TSPAN5, TTBK2, TTC13, TTC16, TTC17, TTC39C, TTLL1, TTLL12, TTLL5, TTN, TTPAL, TUBGCP3, TUBGCP4, TUT4, TUT7, TWSG1, TXNDC16, TXNL4B, TYW1B, UACA, UBA2, UBAC1, UBAC2, UBAP1, UBAP2, UBAP2L, UBASH3B, UBE2D2, UBE2F, UBE2G1, UBE2I, UBE2J2, UBE2K, UBE2W, UBE3A, UBE3B, UBE4B, UBQLN1, UBR1, UBR2, UBR3, UBR4, UBR5, UBXN4, UBXN7, UBXN8, UCHL3, UFD1, UGCG, UGGT1, UGGT2, UGP2, UHRF2, UIMC1, UNC119B, UNK, UNKL, UPF2, UQCC1, URI1, UROS, USP10, USP12, USP14, USP15, USP20, USP22, USP25, USP3, USP31, USP32, USP33, USP34, USP4, USP42, USP48, USP49, USP6NL, USP7, USP8, UTP4, UTRN, UTY, UXS1, VANGL1, VAPA, VAPB, VASP, VDAC3, VEZT, VIRMA, VMP1, VPS11, VPS13A, VPS13B, VPS13C, VPS13D, VPS35L, VPS36, VPS37A, VPS50, VPS54, VPS8, VRK1, VRK3, VWA8, WAC, WAPL, WASF2, WASHC3, WDFY3, WDFY4, WDPCP, WDR20, WDR33, WDR37, WDR4, WDR41, WDR43, WDR49, WDR59, WDR7, WDR74, WIPF2, WIPI1, WNK1, WRN, WRNIP1, WSB2, WWC3, WWP2, XPNPEP3, XPO1, XPO5, XPO6, XPO7, XPR1, XRCC1, XRCC5, XRN1, XRN2, XRRA1, XYLT1, YAF2, YEATS2, YES1, YIPF6, YME1L1, YPEL1, YPEL2, YTHDC2, YTHDF1, YTHDF3, YWHAE, YY1AP1, ZBTB11, ZBTB16, ZBTB44, ZBTB46, ZC3H13, ZC3H18, ZC3H7B, ZC3HAV1, ZC3HC1, ZCCHC17, ZCCHC2, ZCCHC4, ZCCHC7, ZDHHC17, ZDHHC2, ZDHHC20, ZDHHC21, ZDHHC3, ZDHHC4, ZDHHC5, ZEB1, ZER1, ZFAND3, ZFAND4, ZFAND6, ZFC3H1, ZFHX3, ZFP57, ZFR, ZFY, ZFYVE1, ZFYVE26, ZFYVE28, ZGRF1, ZKSCAN1, ZMIZ1, ZMPSTE24, ZMYM1, ZMYM2, ZMYM4, ZMYM5, ZMYM6, ZMYND8, ZNF101, ZNF124, ZNF141, ZNF142, ZNF148, ZNF175, ZNF207, ZNF236, ZNF254, ZNF266, ZNF276, ZNF280D, ZNF292, ZNF333, ZNF346, ZNF362, ZNF398, ZNF407, ZNF451, ZNF48, ZNF483, ZNF516, ZNF585B, ZNF587, ZNF609, ZNF638, ZNF652, ZNF680, ZNF707, ZNF710, ZNF766, ZNF79, ZNF81, ZNFX1, ZNHIT1, ZNRF2, ZRANB1, ZRSR2, ZSWIM4, ZSWIM6, ZWILCH, ZYG11B, ZZEF1
